Gene lists read by software from the paper's tables and supplementary files (Rummagene). Names were converted to human gene symbols, whatever the organism studied; row order is not kept.

Genes (185): FMOD, PDGFRB, PHLDB1, THY1, SERPINE1, COPZ2, KIF26B, FBLN2, SLIT3, MYLK, COL18A1, ECM2, COL6A2, MFAP5, LAMB2, ZNF469, FLNC, COL11A1, CCN5, RUNX2, TSHZ3, COL4A2, SPON1, PLAT, CALD1, GAS6, ITGA11, TSPAN18, C11orf96, SCARF2, OLFML2B, CHPF, SPON2, LMCD1, SFRP2, EMILIN1, TIMP2, CD248, CPQ, COLEC12, MXRA8, GLT8D2, COL8A1, PMEPA1, CAVIN1, GPX8, COL12A1, WLS, COL8A2, COMP, CDC42EP5, IGFBP5, LOX, ADGRA2, LAMP5, LRRC17, COL10A1, PLAU, OMD, THBS2, XYLT1, NUAK1, MXRA5, MMP11, GJB2, COL5A2, PDGFRA, PCDH7, PCOLCE, SERPINF1, OLFML2A, RAB31, OLFML1, TIMP3, FSTL1, FST, COL1A1, WNT2, MYL9, TMEM119, SRPX2, TPM2, LRRC32, PDLIM7, HEYL, ANO1, SYNDIG1, MXRA7, PRRX1, TNC, PPEF1, C1QTNF6, PPIC, PODN, GAS1, COX7A1, COL16A1, NTM, CHSY3, TGFB3, PHLDA3, COL4A1, RGS4, COL1A2, ISM1, CEMIP, NKX3-2, TAGLN, ZCCHC24, SFRP4, FRMD6, PDPN, GREM1, VCAN, CCN2, JAM3, OLFML3, FNDC1, RARRES2, ROR2, CRISPLD2, DIO2, COL5A1, EVA1A, TMEM204, CDH11, ECM1, ANTXR1, TENM3, PXDN, EFEMP2, COL6A3, CTSK, SPOCK1, IGFBP6, SPARC, PALLD, FERMT2, PDGFC, AEBP1, NNMT, NOX4, GJA1, FBLN1, UNC5B, GASK1B, ACTA2, POSTN, ITGB5, DPYSL3, SDC2, CLEC11A, SMOC2, LUM, BGN, TCF4, FILIP1L, SVEP1, COL6A1, SNAI2, MSRB3, GRP, DKK3, LRRC15, CERCAM, COL3A1, PDGFRL, SSC5D, CPXM1, PRSS23, DACT1, KANK2, TNFAIP6, FAP, PTPRD, HTRA1, EDNRA, NEXN, CILP, SULF1, THBS1, ANGPTL2, NDN, CCN1, ISLR
Column: 12935_2025_3867_MOESM2_ESM.txt--Supplementary

Paper: PMC12255126
